Paper: PMC11949125
Gene lists read by software from the paper's tables and supplementary files (Rummagene). Names were converted to human gene symbols, whatever the organism studied; row order is not kept.

Column: CTS-18-e70173.nxml-TABLE_2-Gene
Genes (7): ABCB1, ARNT, CYP3A4, CYP3A5, FOXA3, NR1H4, NR5A2
